Source: Rummagene, which extracts columns of genes from supplementary tables. Genes are given as human symbols even where the study used another organism, and not in the table's order.

Genes (19): F7, C7, ARHGEF15, F8, C6, MAB21L3, GPANK1, SEMA4D, TWF1, CLIC1, NDUFA2, UBA7, ACKR2, ATP5PF, C5, MSH5, HMX1, F5, CD80
Column: Table_3.xlsx-20190605smm-Unnamed_2; Table_3.xlsx-Sheet1-Pos
Caption: Click here for additional data file

Genes (191): TBC1D7, TBCC, TPI1, NDUFB11, ARMC10, PUS1, MFAP1, ATIC, VPS25, VMA12, NUTM1, COPG1, MRPS12, EXO5, RPP38, EXOSC5, NUP210, SLC39A3, MAPKAPK5, ZMAT5, BCL7C, C3orf38, DNASE2, PAFAH1B2, YIF1B, NUDT3, METTL26, ATP5MF, PRDX1, STXBP2, POLR2I, ENOPH1, ZC3H10, HK1, PPIH, SNRNP25, SEPHS2, RAB8A, MACROH2A1, TMED4, TPMT, ERAL1, ABHD8, BUD31, NDUFA13, ZNF668, ATE1, TUBB, TMEM191B, ZNF383, APEX2, PFKFB4, BACC1, ERGIC3, XPO5, DPM2, NDUFC1, CKS2, APEH, MRPL23, TP53RK, RPL26L1, PGAM4, WDR12, CUTA, MGAT4A, ZBTB9, NHP2, TMEM160, ELOB, CIAO2A, PARP1, SNU13, SNRPB, SLX1B, CCDC134, TUBA1B, SQLE, CHLSN, YEATS4, RGS10, TMED3, ARF1, DDX41, TUBA1C, ZNF622, HSPA8, TSEN34, NUBP2, CDC123, MCRS1, COMMD4, HSF2BP, CDK5, ZNF174, SLC25A5, ARHGAP11A, EEF2KMT, PPP1CA, PLEK2, EIF2AK1, TUBG1, UTP14A, ZNF121, ATP6V0B, AGTRAP, PSRC1, UBL7, BCAP29, BCL2L12, VAMP8, RPL23A, CCDC167, ARPC3, MRPL58, RPUSD1, DEDD2, RITA1, LAMTOR3, ZCCHC17, DENND2D, MAPK13, NDUFB2, PRR13, TRIM28, TBCB, MRPL3, HSPA14, TMEM147, RBM18, DCTPP1, RANBP3, PRELID1, TUFM, LSG1, ATP6V0E1, DPH2, FARSA, P3H4, COPE, NUDT5, OSTC, ACP1, DAP3, ACTL6A, SLC35A2, SLC61A1, YDJC, KNOP1, CNOT9, POLR1H, LSM4, RAB5IF, PHF5A, SEC23B, SLC35B1, NUSAP1, TARBP2, RPN1, RNF40, TRAPPC4, AKR1A1, TMEM9B, HPS6, ATP5PD, RNF4, SLC25A39, UBE2K, TMED7, EIF4E2, GTF3C6, ATRIP, PTTG1, AIMP2, GEMIN6, MIF, NINJ1, PHKG2, PKIB, SLX1A, SERF2, NUP62, HSPBP1, NAT14, NOP16, SLBP, RNFT2, ADCK2, CSTF2, PDCL3, PAFAH1B3
Column: Table_12.xlsx-Supp_Table_8_Oncomine-Supplementary_Table_8_Oncomine_gene_signatures
Caption: Click here for additional data file

Genes (181): CHRDL1, C14orf180, DTX1, NPR3, GSN, GPIHBP1, ZHX3, MYO16, SAA2, KLB, BHMT2, SHE, CAV2, CD300LG, NECAB1, SORBS1, NPR2, CBLN4, IGSF10, MAP1LC3C, LTBP4, PEAR1, ALDH1L1, TDRD10, MRAP, DLK1, HEPACAM, PTGS2, ARHGAP20, SHROOM4, PDE3B, GYG2, PTPRB, DMGDH, USHBP1, CLEC3B, AQP7, NPY5R, TMEM88, DEFB132, VEGFD, APOLD1, BAGE3, NRG1, MMP28, PPARG, CA4, ADAMTS5, MLXIPL, KCNS1, TFIP11, MTARC1, TMOD1, PPP2R1B, SCN3B, FGFBP2, SCN4A, HLF, TRARG1, KANK3, GDF10, KLHL30, GPR146, CCDC178, SPTBN1, EHBP1, LIPE, CPED1, CKMT2, GNAI1, AKAP12, ADAMTS1, ADH1C, PGM5, C4BPA, GPD1, STAB2, CYYR1, ST6GALNAC1, LDB2, DSEL, GLYAT, SPX, GABRE, GREM2, SCN9A, RDH5, CAV1, MAPK10, ADIPOQ, CLCA4, MATN2, CIDEC, ZFP42, NNAT, KLHL13, LVRN, HOXA4, SLC7A10, DHDDS, CSN1S1, HBG2, SLC25A25, AOC3, CIDEA, ADH1B, G0S2, GPAM, STBD1, THSD1, SCGB3A1, NOL10, GSTM5, PDE2A, SIK2, HSPB6, CDKN2C, LAMC3, NEDD9, PNPLA2, KCNB1, FXYD1, SAA1, CREB5, F10, ITIH5, ABCA9, PRELP, BTNL9, TYRO3, FAM3D, SLC29A4, LEPR, TNMD, HSD17B13, SLC19A3, CXCL2, CD36, SNRK, TNS2, PGA5, SOX17, ANK2, GJC2, PPP2R3A, CAVIN2, KIF25, LGALS12, ATP1A2, LEP, MYOC, NXNL1, PCK1, ATOH8, KLF15, TNNT3, PLIN1, SLC35G2, ABCA10, CASQ2, HOXD3, ABCB1, FAM180B, HSPB7, PENK, HIC1, MYOM1, CA3, GALNT15, ITGA7, FAM110D, TGFBR2, PKD1L2, AADAC, HAS3, LHCGR, HOXB8, PFKFB1, NTRK3, ACADL, SGCG
Column: Table_12.xlsx-Supp_Table_8_Oncomine-Unnamed_1
Caption: Click here for additional data file

Genes (192): CCL11, COL11A1, KIF23, H3C7, ARF1, INHBA, KIF18B, PBK, ECT2, DEPDC1B, H2AC13, PYCR3, NREP, TRIM59, UBAP2L, H2AC18, DTL, PSENEN, SACK1D, H2AZ2, TRIM11, CLEC5A, NUAK2, CTHRC1, KIF20A, PARN, TOP2A, CDC42SE1, TUBA1C, TNFSF4, SKA3, SLC50A1, HMMR, KIF2C, TK1, P4HA3, RNFT2, CDCA8, CDCA5, PHKG2, NCAPG, CDK1, CSNK1G1, MMP13, H3C6, UBE2S, ERCC6L, H3C2, ARFGEF2, CCT3, TDO2, H3C4, H3C12, PTTG1, PAQR4, ZWINT, CENPE, MKI67, CCN4, JTB, NVL, C1QTNF6, IBSP, LCORL, SMC4, BGN, PTGFRN, EZH2, PARP1, ANLN, DDX39A, OLR1, HAGHL, SCAMP3, CCDC167, PLPP4, NUF2, CENPA, PSMC4, KIF11, H2BC26, SDS, NUSAP1, ASF1B, PCLAF, LAGE3, CILP2, NUP210, PAFAH1B3, RNASEH2A, PITX1, COL10A1, DLGAP5, GJB2, NDC80, LRRC15, ENTPD7, RRM2, SPAG5, CEMIP, DCTPP1, TEDC2, RAD51, B4GALT3, CDK5, ZNF587, GFUS, CCNB1, H2AX, GRM8, POC1A, UBE2T, ADAR, FBXL6, INTS7, CEP55, NEK2, CRYBG2, SCT, ZNF668, TPRN, PKMYT1, EMC9, FLAD1, H2AC21, RECQL4, ABHD2, CENPF, UBE2C, DAP3, H2AC19, TOR3A, JPT1, ADAM8, PTPRJ, CCNE2, GOLM1, SLC35A2, MMP11, CST2, H2BC5, PLAUR, ESCO2, FANCI, HJURP, CDC25C, AURKA, TPM3, FN1, CDKN3, PRC1, CCNB2, MFAP2, RABIF, SPC25, PIMREG, H2AC14, CKS2, TIMELESS, SKIL, NCBP1, NCAPH, GPRIN1, LSM4, KIF15, H3C10, TPX2, UHRF1, BUB1B, KIF4A, KIF14, FOXM1, TACC3, NAXE, BIRC5, CDCA3, RMI2, MELK, FLVCR1, ASPM, RUSC1, SAMD14, ADAM19, MAPKAPK2, CFAP45, PTBP3, KIF26B, BMP8A, BUB1, HSD17B6, OIP5, H2BC14
Column: Table_12.xlsx-Supp_Table_8_Oncomine-Unnamed_2
Caption: Click here for additional data file

Genes (184): SCARA5, CXCL2, ARID5B, KANK1, PLEKHM3, PAMR1, ATOH8, FXYD1, STARD9, GDF10, RBMS3, PGM5, ID4, ITPRIPL1, TECPR2, ADRB2, SEMA6A, CA4, TESC, C2orf68, PPP1R12B, VEGFD, PDK4, TMOD1, FGF2, LRIG3, CXCL3, CFD, MEIS2, NTRK2, RGN, NDRG2, ANKRD29, LDB2, LHFPL6, LEPR, USP44, ROBO3, EGR1, SPRY2, EPB41L4A, SYNM, CLCN6, ALDH1A1, SOD3, IGSF10, ALPL, TMT1A, ZBTB16, MAMDC2, RPL9, CDADC1, ANXA1, NR3C1, PPP1R14A, PJVK, AMT, CHL1, GSN, LOXL4, PDE2A, TFPI, EDNRB, SRPX, ATP1A2, S100B, ZDHHC17, RPL21, BTNL9, ARHGAP20, TSLP, MTURN, MAOA, KLHL29, SFRP1, LRRFIP1, F10, LETMD1, HYCC1, HOXA7, KLF15, FOXO4, MATN2, DACT2, APCDD1, IL11RA, C10orf90, PGAP4, WASF3, DIS3, KLHL21, NRG2, RPL13, NECAB1, RAB6B, C1QTNF9B, CFL2, RERGL, RYR3, LIMS2, TMEM47, BCLAF1, CDKN1C, SNCA, ANGPTL7, LIFR, DPP6, ITIH5, TTC28, PROS1, CBX7, MME, VIT, SCN4B, SH3BGRL2, FAXDC2, TSTD2, RAB11FIP2, HLF, CTTNBP2, CDO1, CAV3, PLSCR4, LRRC3B, SAT2, RPS25, ADAMTS5, JADE1, GPRASP1, NPHP3, PRX, TNMD, GTF2H5, HOXA3, HIF3A, ZHX3, CORO2B, FOXO1, BCL2L2, CLEC3B, DENND2A, FREM1, CD300LG, P3H2, PELI2, SLC25A27, CRYAB, SOBP, HDAC5, KIF26A, TNXB, EMP1, CYP21A2, MICU3, TSPAN7, DST, HOXA5, ITM2A, HOXA4, C1QTNF9, EIF5, EBF1, ADH5, MYLK, LMOD1, FAM13A, CAVIN2, MYOM1, ANKRD35, CAV2, KCNJ16, ASXL3, POU6F1, TGFBR2, IGFBP6, PLPP3, CAV1, HOXA2, SCN3A, ECHDC2, SSTR1, FHL1, SCN9A, DMD
Column: Table_12.xlsx-Supp_Table_8_Oncomine-Unnamed_3
Caption: Click here for additional data file

Genes (173): CDK1, STX6, MTFR1, TIGIT, BRI3BP, PCBD2, GPBP1L1, FRS3, HNRNPH1, HNRNPK, HSH2D, CLCN5, TNPO3, SMARCA4, NUTF2, IGFLR1, AMPD3, CEP78, ELMOD1, LCE2C, CILP2, HFE, HMGN4, STYXL1, SRC, ACTL8, FADD, RGL2, CLEC5A, CALB1, ODF2, CD19, GSDMD, GRM8, TOP1MT, CREB3, MTA1, MLX, IGHMBP2, ADAR, WDR77, CPAP, ZNF407, SYMPK, UCN, TRH, ATOX1, PGLS, NCLN, LCMT1, SKA2, UBE2Q1, EFTUD2, KLRG2, SIRT7, PARP12, SUMO2, PPP2R2C, EIF3B, TRAPPC9, BUD31, ELOVL1, VHL, ENTREP3, GCHFR, RRP1, SIVA1, GFRA3, B4GALT4, PYCARD, SNX27, BTN2A2, SH2D1A, GBX2, CELSR3, ZNF581, HMGB1, TRA, RASSF5, PAQR4, PFDN6, ARPC3, ZC3H14, BPNT1, GET4, MAPKAPK2, TMSB10, GID8, ABHD2, ATP6V1D, ENSA, RIMBP3, CCDC150, ADAM8, IPPK, EEF2K, CNN2, NEU1, ZNF787, TELO2, EBF4, SHMT2, CRHR2, SLC4A2, HLA-DMB, PYDC1, TACO1, PCMTD1, CD1D, TSEN34, KREMEN2, TP53INP1, PPP1R37, LYSMD1, RGL4, NT5C2, EXO5, NR2C2AP, ERGIC1, DEF6, PYGB, EIF4E, CLDN14, RAB2B, STK38, COMTD1, SP1, EEF1D, SLC2A1, CDK5, TNNI3, TMX2, ST6GAL1, MSI2, PUF60, C18orf54, PRR22, HEATR6, RIBC2, H2AC20, AP1G1, TRAF3IP3, S100A7, CASK, TOE1, TFPT, UBE2S, CXCL13, YWHAB, MXD1, APTX, KPNA1, EZH2, FUT8, NKX3-2, CDH2, ZNF850, SRSF1, BRF2, P2RX5, EGLN3, MRPL38, TLK2, PLXNB2, OAZ3, ERAL1, RNFT2, YPEL4, GPC2, SF3A3, MNX1, FUS, EDC4
Column: Table_12.xlsx-Supp_Table_8_Oncomine-Unnamed_4
Caption: Click here for additional data file

Genes (171): SPATC1L, ITGA3, TRIM52, DUSP15, GRIN1, H3C8, COPB1, LYPD3, FCHO2, SCML1, SETBP1, STX7, DCBLD2, CRHR2, OLFML2A, ADH1A, KRTAP2-4, ARLN, LYVE1, TSPAN10, TRIM35, EFNA5, EID1, ATN1, TAGLN, GLI4, MME, SCGB3A1, CRK, FXYD6, NECTIN3, DCN, SOX3, PRR35, APBB3, ZNF575, ARB2A, TNXB, FAM241A, LEP, CHURC1, ASPRV1, ALKBH7, ZFPM1, FGFR1, MSRA, UST, CDH24, WWC2, MMP19, TTC28, H3-3B, BBC3, GNA13, ANKRD53, APH1B, ZFP91, EEIG2, MBNL2, RBM17, SH3BP1, NXF1, SDHD, EGFR, AGTR1, MRGPRF, MATN2, SELP, BAG1, LRP3, ZNF205, FADS2, BMAL1, CEND1, C19orf73, EIF3F, PRR5, ECI2, ZBTB20, EMCN, EVA1C, SRPRA, SCGB2A2, CASP4, SPAG9, THRSP, TAF9, TSPAN6, LAMA3, BCL2L1, SPARCL1, LYNX1, RNF5, CYBRD1, SERPINB6, ABCA9, ZNF579, TEAD1, RPS13, RUNX1T1, ZBTB41, GLUD1, DPP8, ARHGAP33, TRIM68, AKTIP, SUN1, TMEM242, HOXA7, KLF16, C2CD4B, SYBU, SCRT2, NKX2-1, LARP7, EPB41L1, RPS4Y1, TLE4, NAP1L5, APOD, RMDN2, GRHPR, ZFHX3, NLGN1, CAVIN4, CLIP4, LDLR, GFRA4, TRAK1, NR4A3, TMEM248, UACA, USPL1, CACNG6, LPAR6, DHX29, GPR150, TUBE1, APC, GMFB, ARID5B, EDNRB, USP25, CRYAB, ENPP2, TGFBR3, EVX1, ITGA6, NPBWR1, SOX8, FOXD1, TBX1, PRNP, IL33, HSD17B11, PREPL, JMJD1C, NAALAD2, ZFHX4, NAV3, FMNL2, COMMD6, COX6A2, MLYCD, CIAO2B, OPA3, HR, MYL12A, RAD23B, PKD2, CRIP2
Column: Table_12.xlsx-Supp_Table_8_Oncomine-Unnamed_5
Caption: Click here for additional data file

Genes (187): PTRHD1, TEC, CCL18, AMACR, MCMDC2, SLC43A1, TDRD1, ATP7B, CGREF1, SMPDL3B, PPM1E, TCIM, ECT2, DISC1, PCDHA13, GDF15, CAMKK2, GMDS, PTP4A3, CENPO, SCIN, TRIB1, SNX10, IFI30, FAM221A, PCDHA4, MYC, COL28A1, NUP210, MAK, FABP5, RALGAPA2, RIMKLA, RPL22L1, GRPR, EPCAM, CYP2J2, XYLB, ARHGEF38, MAP2K6, LMNB1, F2RL1, CSNK1A1L, YRDC, TRIP13, FOXJ1, TMTC4, FRMPD3, PPP1R14B, ELAVL2, E2F5, IDO1, SH3RF1, FPR3, REPS2, SLC10A5, ELL3, DNAH5, PKIB, PRTG, TSPAN13, TOX3, PCSK6, CCL4L2, NETO2, CLEC17A, NLRP12, CRISP3, BEND4, GPR37, PATE2, SLC35D4, CCL4L1, GJB1, P3H4, TAF4B, APOF, YPEL1, OLR1, RRS1, MARCKSL1, SRM, TBC1D30, STX19, CADM1, KCNH8, UAP1, FGFRL1, B3GAT1, RAP1GAP, UCK2, THBS4, PODXL2, RAPGEF5, DLX1, NRCAM, PTPRT, DAPK1, PRC1, MTHFD2, CAMK2B, PYCR1, PLA1A, TOP2A, NFE2L3, RUMY1, CCL3, HLA-DMB, PCDHGB2, SDK1, CLEC4C, TRAM2, FNIP2, EBF2, POPDC3, RAB17, ADAM2, BICD1, SLC19A2, RNF157, PPAT, KCNG3, ALDH3B2, GLYATL1, VSTM2L, METTL26, NCKAP5, NUPR1, EZH2, SLIT1, MMP26, RABEP2, STIL, SLC7A11, SAMD5, ENTR1, MCOLN2, GRAMD1A, TMEM178A, SLCO1B3-SLCO1B7, TTYH3, DNAJC10, CLDN8, RAP1GAP2, OR7C2, PCDHGB1, ATP8A2, OR51T1, CCDC110, HPN, ACSM1, SLC19A1, MS4A8, MICAL2, KIF11, ZFP69B, NCAPG, GAL, CCL4, CACNA1D, EGR2, QSOX2, GOLM1, PIK3AP1, ABCC4, GCNT1, PPP1R9A, RGS10, EIF4EBP1, CPT1B, TMSB15A, HOXC6, SLC45A2, ST6GALNAC1, OR51A7, SIM2, LRRIQ1, OR51F2, OR51L1, CFAP90, PAICS, BHLHA15, GPR160, KIAA1549, SOX4, NEK5, ERG
Column: Table_12.xlsx-Supp_Table_8_Oncomine-Unnamed_6
Caption: Click here for additional data file

Genes (191): CPAMD8, CD40, CSRNP3, FLNA, DBNDD2, BACE1, ACSF2, DAB2IP, INPP5F, AJUBA, TCEAL2, HOXB2, NYNRIN, ARSJ, ETV5, LONRF3, PRICKLE2, EFS, ROR2, CPA6, APOBEC3C, MEIS2, DLG4, FGFR2, ALDH2, HFE, ACSS3, NAV2, MVB12B, TAGLN, VSNL1, COL17A1, ETNK2, TRPV4, MICALL1, CA11, TRIM29, WNT5B, GCOM1, RILPL2, LAMA3, CYB5R2, TP63, TMLHE, SMAD3, ANXA2, TIAM2, GRIK2, SPON1, GATA3, TPM1, PCP4, TRO, AMT, SVIL, HSPB1, CNN1, RRAS, SLCO3A1, COL4A5, RGS12, WWC3, DDB2, ATP2B4, S100A6, CAV1, ZNF711, KRT5, ADSS1, SLC22A17, APBB1, RTL8B, TAX1BP3, ITGB4, HOXD10, COPZ2, FAXDC2, SCRN1, ACOX2, MROH7, SLC14A1, TMEM8B, FBXO17, CCND1, UBA7, MTMR8, WFDC2, LAMB3, TMEM35A, CCDC60, SPATA6, TRPS1, DKK3, KLHL29, SMARCD3, TWF2, SEMA6D, PJA1, DENND2B, KLF8, SCARA3, ITGA3, PIP5K1B, PYGM, APCDD1, CYP3A5, PCDH7, DGLUCY, SYNM, RARG, GPRASP1, IL17RE, MYH11, ARMCX1, ACTG2, COL4A6, PPARGC1A, GSTP1, TUBA4A, ANGPT1, MYOF, CAPG, RAB9B, CRYAB, ACTA2, ARHGEF25, LDHB, RAB34, HOXD11, ZNF516, CHST15, DUOX1, TLE2, MYOCD, USP11, DMKN, SPMIP4, LRP4, CD81, SLC16A5, CLU, LARGE1, SH3PXD2B, MSRA, ASXL3, SYNGR1, PRDM8, SLC16A2, STOX2, PLXNA2, PGAP4, MYL9, MYL6, ISYNA1, THSD4, CHRDL1, ZSCAN20, ZNF154, PGM5, MMP14, ANO1, VILL, SPATA18, PPP1R3C, DOK4, BCL11A, LGALS3BP, S100A16, AOX1, GNB5, CCDC12, L3MBTL4, MYLK, NHS, AUTS2, STXBP5L, LMO4, AKAP6, CEP68, DRC11, GABRE, NBL1, HOXD13, SLC2A9, BEND5, ACACB, EFEMP2, SACK1B, SH3PXD2A, LGALS3, KANK1
Column: Table_12.xlsx-Supp_Table_8_Oncomine-Unnamed_7
Caption: Click here for additional data file

Genes (176): NLE1, COA7, SPCS3, TSACC, LUZP2, HSD17B4, ZNF664, GAL, FBXO9, TRPM4, MRPL17, PTPRT, ANAPC5, NCAPH, MAP2K6, MYO6, UAP1, MIPEP, LYRM4, NONO, CPNE7, MRPL12, AGPAT5, PAICS, PDLIM5, IMPDH2, LRRC8D, BAZ1A, ZSCAN16, REPS2, CLDN8, TJP1, FNIP2, XPOT, TMTC4, DKC1, CACNA1D, EZH2, FMO5, RANBP17, THAP12, ABI2, RAB17, DLX2, ZNF511, PSMB7, GNL3, PNPT1, RIPK2, SHMT2, POLR2H, REEP3, ONECUT2, DLX1, NIN, TERT, NLRP12, UCK2, CCT6A, PRMT6, DUS1L, HMMR, CGREF1, RAPGEF4, CCNG1, PTRHD1, SMPDL3B, NCBP2, GSC, RPP40, ALG6, ABCC4, AMACR, MS4A8, DNAH5, DCAF13, AK2, WDR12, EIF4B, TRIM27, CSKMT, TFB2M, RUVBL1, SDK1, OR51E2, MINDY3, PIMREG, ALKBH2, MRPL42, PPP1R14B, EIF2AK1, ACTL6A, DNPH1, GCNT1, NOA1, ECT2, OGT, LEO1, SLC43A1, WDR3, ICAM3, NSF, BTF3L4, NOP16, RFK, MYC, SLIT1, ECE2, GPHRB, PUM3, EIF4A1, H2AC17, PLA1A, RAP1GAP, COL10A1, GALK2, PCTP, TOX3, RPL12, SKA3, ACRV1, CDKN2A, RGS10, ZSCAN2, DTX3L, BIRC5, SUB1, RPS7, SLC45A2, EDRF1, GFER, ENTR1, SNU13, BOLA2B, DNAAF2, BICD1, RPF2, METTL1, WDR75, THSD1, TAF1D, DNAJC10, PPAT, ABCE1, RABIF, IFI27L1, SERF1B, GGCT, MGAT4A, SMYD2, CCT2, TGM3, C2orf72, MICAL2, RPS18, GMDS, LCLAT1, ELL3, E2F5, CAMKK2, MCCC2, TREM2, ZNF30, VSTM2L, DPH2, CBX3, RPS11, ATL3, MARCKSL1, RNF157, MRPS12, RPSA, FRMPD3, CCDC57, EDEM3, PDSS1
Column: Table_12.xlsx-Supp_Table_8_Oncomine-Unnamed_8
Caption: Click here for additional data file

Genes (175): RHOBTB2, IL22RA1, MAPK4, STX12, AIFM3, TMEM237, BACE1, DNAH11, SH3PXD2A, ALDH2, CA14, TP63, VEZF1, EFNB1, CAV1, FTH1, CNN1, STXBP5L, FTO, MOB3C, SCRN1, TLE2, AOX1, ZNF516, LURAP1, SLC47A1, RSPH14, RXRA, GPRASP1, COL17A1, SPMIP6, SLC24A3, FGFR2, QPRT, MCC, EFS, GPRC5B, SLC8A2, TECPR2, SKIDA1, SLC52A1, DYNC1LI2, B3GNT8, DGLUCY, TIAM2, NRG1, CLXN, CAVIN1, DVL2, RAB34, CDKN1C, FAT2, HP1BP3, SLC16A2, DCBLD2, VEGFB, GPR161, CRISPLD2, SEMA5A, S100A16, TOR1AIP1, ANGPT1, TSPYL5, TNS1, AJUBA, PPARGC1A, HSPB1, SYNM, PARM1, ANKRD35, FKBP9, GNAZ, CDIP1, MYOF, WNT6, GPD1L, PNMA1, ASXL3, MEIS2, AOPEP, SGSM1, ZBTB3, DAB2IP, MYLK, RTL8A, ZNF219, EPB41L1, CPNE6, RAB7B, SH3PXD2B, TCEAL2, FAXDC2, OLFML2A, INSYN1, CD99, NT5C, TUBA4A, AMT, SCN2B, HOXA7, IFT54, TMEM139, NYNRIN, NRG2, ACOT11, ENAH, MAMLD1, CCDC8, DENND2B, NDUFS7, RTL8C, TBC1D1, CSRP1, B3GNT9, PPP2R5C, RHBDL3, ROR2, CDC42EP4, BEND5, TLE5, MROH7, MPP2, CBX7, DOK4, TMEM127, GLI3, PGAP4, RGN, HOXD11, NDRG2, RBFOX3, CKB, KLHL29, PRICKLE2, SLC16A5, AIFM2, MARVELD1, DES, WWC3, FBXO2, COL18A1, PEX14, KDSR, FADS1, TTC28, BNIPL, NAV2, SOBP, CITED4, GSTP1, SERP2, PCYT1B, PCDH7, CD81, PLEKHG3, RBPMS2, CHST2, STOX2, FRMD6, SVIL, TRIP6, ATP2B4, CYB5R3, PDK3, SMOC1, SMAD3, ACOX2, ARMCX1, COL4A6, DRC11, PBX1, PCDH9, ZNF425, DUOX1, ITGB3
Column: Table_12.xlsx-Supp_Table_8_Oncomine-Unnamed_9
Caption: Click here for additional data file

Genes (84): ADRB2, F2RL1, SPAG5, CCL3, EGR2, BCAM, SFPQ, PCLAF, SLC4A4, GATA2, BBS4, DAPK1, FOS, CD69, CREB3L1, SF1, CCN1, CAMKK2, ZWINT, STIL, ACSM1, EGR1, MAZ, WEE1, IER2, TMEM106C, NECAB3, AMACR, CRISP3, CCL4, MYO6, REPS2, ENC1, MYCL, GCNT1, FBP1, SLC19A1, RGS10, MNX1, BTG2, EGR3, MCF2L, UGDH, CCNE2, ENTREP1, IL23A, TRAF4, FOSB, ZNF85, E2F5, NBPF10, JUNB, TRIB1, KIF11, NUP210, SIM2, DUSP1, TTLL12, ATP7B, MARCKSL1, IL7R, BPHL, CXCR4, PEX10, JCHAIN, PHKA2, FMO5, JUN, GSAP, PYCR1, TMSB15A, C2orf72, ZNF84, F5, HPN, SOX4, DUSP2, PDE3B, VPS13A, OGT, PPP1R10, CSK, ACSM2A, AGR2
Column: Table_12.xlsx-Supp_Table_8_Oncomine-Unnamed_10
Caption: Click here for additional data file

Genes (83): DHX38, RARRES1, EMP3, VWF, COL4A1, NR1H2, FERMT2, LDHB, IK, LAPTM4B, PCBP1, MAP1LC3B, STX4, ACTB, PALLD, CNN3, CCDC69, NUTF2, SHC1, ACKR1, STAT3, STK38, BLVRA, TNC, ICAM2, SLC39A14, KXD1, MARF1, PLSCR1, FN1, MVP, STOM, CD59, LHFPL2, CSPG4, FADS1, SPART, AOX1, CLU, GJA1, LGALS3, GAS1, MYH11, ACTN1, SGCE, MGST3, IFITM1, CALM1, DPYSL3, CLIC4, IFITM2, DES, ATP2B4, TBC1D1, IFITM3, SYNM, EIF5, TNFRSF1A, GPR161, MSN, GPX3, GSTP1, GNG11, AQP1, UBA52, IL6ST, AOPEP, BMERB1, INPP1, IGFBP4, PSMD12, ETS2, VAMP5, GSN, HSPA4, ANXA2, PTP4A2, PSMB6, TUBA3D, RAB21, UROD, AXL, TPM2
Column: Table_12.xlsx-Supp_Table_8_Oncomine-Unnamed_11
Caption: Click here for additional data file

Genes (10): ACKR2, C5, NDUFA2, SEMA4D, CD80, C7, MAB21L3, UBA7, C6, TWF1
Column: Table_5.xlsx-20190917smm-Unnamed_2; Table_5.xlsx-Sheet1-Pos
Caption: Click here for additional data file

Paper: PMC9133450
